Source: Rummagene, which extracts columns of genes from supplementary tables. Genes are given as human symbols even where the study used another organism, and not in the table's order.

Genes (44): CD8B, CD19, STAT1, VSIG4, KIR2DL3, HLA-DPA1, IL21, LAG3, CD3E, STAT3, MS4A4A, HLA-DPB1, CD79A, CCR8, STAT5A, STIM1, HLA-DRA, CTLA4, CD163, KIR2DL1, GZMB, IL17A, BCL6, CD3D, HLA-DQB1, CCL2, STAT6, CD86, STAT4, KIR3DL2, IL10, STAT5B, KIR2DS4, CCR7, IL13, KIR3DL1, FOXP3, CD68, KIR3DL3, KIR2DL4, IRF5, CD8A, GATA3, CD2
Column: ol-21-05-12652.nxml--Unnamed_0
Caption: Th2, Th17 and Tfh cells, Tregs and exhausted T cells in sarcoma, are shown (**Table III**)  Correlation analysis between bone morphogenetic protein receptor 2 and related genes and markers of immune cells in R2 and Tumor Immune Estimation Resource databasesGene markersCD8+ T cellCD8ACD8BT cell (general)CD3DCD3ECD2B cellCD19CD79AMonocyteCD86CD115 (CSF1R)TAMCCL2CD68IL10M1 MacrophageINOS (NOS2)IRF5COX2 (PTGS2)M2 MacrophageCD163VSIG4MS4A4ANeutrophilsCD66b (CEACAM8)CD11b (ITGAM)CCR7Natural killer cellKIR2DL1KIR2DL3KIR2DL4KIR3DL1KIR3DL2KIR3DL3KIR2DS4Dendritic cellHLA-DPB1HLA-DQB1HLA-DRAHLA-DPA1BDCA-1 (CD1C)BDCA-4 (NRP1)CD11c (ITGAX)Th1T-bet (TBX21)STAT4STAT1IFN-γ (IFNG)TNF-α (TNF)Th2GATA3STAT6STAT5AIL13TfhBCL6IL21Th17STAT3IL17ATregFOXP3CCR8STAT5BTGFβ (TGFB1)T cell exhaustionPD-1 (PDCD1)CTLA4LAG3TIM-3 (HAVCR2)GZMB

Paper: PMC7988701
